Gene lists read by software from the paper's tables and supplementary files (Rummagene). Names were converted to human gene symbols, whatever the organism studied; row order is not kept.

Genes (5): ALS2 FUS SETX SOD1 SPG11
Column: ijms-22-02737.nxml--Patients
Caption: were excluded from the study. Patients’ characteristics are reported in Table 4, Table 5, **Table 6**  Clinical characteristics of ALS subjectsALS1ALS2ALS3ALS4ALS5ALS6

Paper: PMC7962970
